Paper: PMC7260686
Source: Rummagene, which extracts columns of genes from supplementary tables. Genes are given as human symbols even where the study used another organism, and not in the table's order.

Column: main.nxml--Name
Caption: whole network, and the top 20 targets were summarized according to the algorithm results (**Table 1**)  The topological analysis of the PPI networkEGFRHRASHSP90AA1PTK2SOS1PRKCAFN1CBLVEGFAFOSITGB1GRB2ITGA6IL6ITGAVMYCWNT5ALPAR1LAMA1MET
Genes (20): CBL HRAS HSP90AA1 PRKCA MYC FN1 VEGFA IL6 MET SMAD4 CDKN1A ITGAV LAMA1 SOS1 EGFR ITGB1 GRB2 FOS PTK2 WNT5A

Column: main.nxml--Name_1
Genes (20): IL6 ITGB1 CBL TERT FN1 EGFR HRAS PTK2 HSP90AA1 PRKCA VEGFA WNT5A CASP7 MYC BCL2L11 SOS1 NOTCH1 LPAR1 FOS SMAD4

Column: main.nxml--Name_2
Genes (20): ITGAV MYC HRAS MET IL6 VEGFA FN1 GRB2 LAMA1 LPAR1 SOS1 ITGB1 HSP90AA1 EGFR PTK2 FOS CBL ITGA6 WNT5A PRKCA
